Paper: PMC10068332 (part 1 of 2)
Source: Rummagene, which extracts columns of genes from supplementary tables. Genes are given as human symbols even where the study used another organism, and not in the table's order.

Column: EMBJ-42-e110496-s004.xlsx-SE_JC-geneSymbol
Caption: inclusion value difference of > 0.05 and FDR‐adjusted P‐value < 0.15; Fig 6D, Dataset **EV6**  Dataset EV6  Click here for additional data file
Genes (1499): AAMDC, AARS2, AASDH, ABCA1, ABCA7, ABCB7, ABHD3, ABI1, ACAP3, ACER3, ACOX3, ACP1, ACSF3, ADA, ADAM8, ADCY7, ADD3, ADGRB1, ADGRE2, ADGRG5, ADPGK, ADSL, AFF1, AFG1L, AFMID, AGAP2, AGAP4, AGER, AGL, AGPAT3, AGPS, AGTPBP1, AHCTF1, AHI1, AKAP11, AKAP8, AKAP9, AKR1A1, AKT1, ALG11, AMD1, AMN1, AMPD2, AMPD3, ANAPC10, ANAPC11, ANAPC16, ANGEL2, ANKAR, ANKFY1, ANKHD1, ANKMY1, ANKRD10, ANKRD11, ANKRD26, ANKRD27, ANKRD36C, ANKRD44, ANKRD52, ANKRD6, ANKZF1, ANPEP, ANXA11, ANXA2, ANXA5, AP2A2, AP3S1, AP4M1, APAF1, APH1A, APH1B, APIP, APOO, APPL2, APTX, AQR, ARAP1, ARFGAP3, ARFGEF1, ARFGEF2, ARFIP2, ARHGAP15, ARHGAP17, ARHGAP25, ARHGAP27, ARHGAP9, ARHGEF1, ARHGEF10, ARHGEF40, ARHGEF9, ARID1A, ARID3A, ARID3B, ARL1, ARL5A, ARMC10, ARMC6, ARMC8, ARNT, ARRB1, ARRB2, ARSD, ARVCF, ASL, ASPSCR1, ATAD5, ATAT1, ATF2, ATF7, ATG2A, ATG4B, ATP10D, ATP11A, ATP11C, ATP13A2, ATP2A3, ATP2C1, ATP5MJ, ATP7B, ATP8A1, ATP8B4, ATP9B, ATXN2L, ATXN3, ATXN7, ATXN7L1, AUH, AXIN1, B3GALNT2, BAIAP2, BANP, BAP1, BARD1, BAZ1A, BAZ2A, BAZ2B, BBS9, BCAS3, BCL6, BECN1, BEND5, BIN3, BIRC6, BLMH, BLNK, BLTP1, BLTP2, BPHL, BPTF, BRCC3, BRF1, BRPF3, BRSK1, BRWD3, BTBD3, BTG3, BTN2A2, BTN3A2, BTN3A3, C10orf88, C1orf162, C2CD5, C2orf76, C5orf34, C9orf85, CABIN1, CAD, CALU, CAMK2G, CAMTA2, CAPN3, CAPN7, CARD19, CASP1, CASP10, CASP3, CASP4, CAST, CATSPER1, CATSPER2, CATSPERG, CBLB, CBX8, CC2D1B, CCAR2, CCDC107, CCDC125, CCDC138, CCDC157, CCDC174, CCDC180, CCDC191, CCDC28B, CCDC30, CCDC57, CCDC88A, CCDC88B, CCDC92, CCNL1, CCNY, CD33, CD3D, CD4, CD44, CD46, CD53, CD6, CDAN1, CDC16, CDC45, CDC7, CDCA3, CDK19, CDK4, CDK5RAP2, CDKAL1, CDKL3, CDKN2C, CENPU, CEP131, CEP152, CEP162, CEP164, CEP290, CEP70, CEP72, CEP76, CERS4, CFAP44, CFL2, CHD6, CHD9, CHFR, CIB1, CIC, CIT, CIZ1, CKLF, CLCN2, CLCN3, CLEC2D, CLHC1, CLIP1, CLIP2, CLK1, CLK2, CLN3, CLTC, CMC1, CMTR1, CNOT2, CNTRL, COA8, COL24A1, COMMD9, COP1, COPB2, COPS7B, COQ3, COQ6, COX10, COX20, CPEB4, CPLANE1, CPM, CPNE1, CPPED1, CPSF6, CRACR2A, CREBBP, CREM, CRTC1, CRTC2, CRYZ, CSF1R, CSF2RB, CSNK2A1, CSPP1, CTBP1, CTBP2, CTBS, CTCF, CUL3, CUL4B, CUL7, CUL9, CWC22, CXXC1, CYB561A3, CYB5A, CYRIB, DAP3, DAPK1, DAXX, DCAF17, DCP2, DDIAS, DDX11, DENND1B, DENND3, DENND4B, DENND6B, DERL1, DGKA, DGKD, DGKQ, DGKZ, DGLUCY, DGUOK, DHPS, DHRS12, DHX37, DHX57, DHX58, DICER1, DIS3, DIS3L2, DLG1, DLG4, DLGAP4, DLST, DMXL1, DMXL2, DNA2, DNAAF11, DNAAF5, DNAH1, DNAJA1, DNAJB6, DNAJC1, DNAJC13, DNAJC24, DNAL1, DNM1L, DNMT1, DNMT3A, DNMT3B, DNPEP, DOCK10, DOCK5, DOCK8, DOK2, DOP1B, DPH5, DPH7, DPY19L4, DSCC1, DSTYK, DTNBP1, DTYMK, DYNC2I1, DYNC2LI1, DZIP3, EAF2, EBPL, ECHDC2, EFCAB13, EFCAB14, EFL1, EFNA3, EFR3A, EGFL7, EHMT1, EHMT2, EIF2A, EIF2B4, EIF2B5, EIF2D, EIF4A2, EIF4E2, EIF4G1, EIF5, EIF5B, EIF6, ELF1, ELMOD3, ELOVL1, ELP2, ELP5, ELP6, EMC10, EMC8, EML2, ENKD1, ENTPD4, EOGT, EP400, EPB41, EPG5, EPHB6, EPS15, EPS8L1, ERCC6L2, ERCC8, ERMP1, ERN1, ESYT1, ESYT2, ETHE1, ETV5, EWSR1, EXOC1, EXOC2, EXOC3, EXOSC10, EXOSC2, EZH2, FAAP20, FAH, FAM120B, FAM135A, FAM13A, FAM13B, FAM193A, FAM20B, FAM228B, FAM3A, FAM53B, FAM53C, FANCA, FANCE, FANCG, FANCI, FANCM, FAR2, FARP2, FASTK, FASTKD4, FBL, FBXL4, FBXO28, FBXO32, FBXO4, FBXO42, FBXO44, FBXW11, FBXW7, FCGR2B, FCHO1, FCHSD2, FCRL1, FGGY, FHIP1B, FHOD1, FIP1L1, FKBP7, FKBP8, FLACC1, FLNB, FLOT1, FLT3, FMNL1, FMO5, FN3KRP, FNDC3B, FOXK2, FOXM1, FOXP4, FOXRED1, FSD1L, FUBP3, FUCA2, FUZ, FYN, FYRD1, G6PC3, GAK, GALNS, GALNT10, GALNT7, GATD1, GBA2, GCN1, GCNT1, GCSH, GEMIN7, GFM1, GGA1, GGA3, GIGYF2, GK, GLIPR2, GLS, GLYR1, GMFG, GMPPB, GNB1L, GNB5, GNLY, GOLGA2, GOLGA3, GOLGA4, GOLGA8B, GOSR1, GOSR2, GPAT4, GPBP1L1, GPCPD1, GPD1L, GPR108, GPR137, GPR137B, GRAMD1A, GRK3, GSDMB, GSK3B, GSTP1, GTF2I, GTF3A, GTF3C2, GTPBP10, GTSE1, GUF1, GUSB, HAAO, HACL1, HACL2, HAUS1, HAUS5, HAUS7, HCLS1, HDAC5, HDAC6, HDAC7, HDIP1, HEATR6, HELZ2, HERC1, HERC3, HERPUD1, HESX1, HEXA, HEXD, HGH1, HIC2, HIF1AN, HIRA, HIVEP3, HM13, HMGCR, HNRNPA2B1, HNRNPD, HNRNPR, HPS1, HPS4, HPS5, HRAS, HSF4, HSPH1, HTT, IBTK, ICAM3, ICMT, IFI16, IFI44, IFNAR2, IFRD2, IFT122, IFT172, IFT20, IFT54, IFT88, IGF2R, IGFLR1, IKBKB, IKZF1, IKZF5, IL17RA, IL18BP, IL1RAP, IL2RG, IL4R, IL7R, IMMP1L, INCENP, ING4, INO80E, INPP4B, INPP5K, INPPL1, INTS2, INTS6, IP6K1, IPO4, IQGAP3, IRAK3, ITGA6, ITGAV, ITGB7, ITPA, ITPR1, ITPR2, IVD, KANSL1L, KAT6B, KATNA1, KCTD17, KDM3B, KDM4B, KIAA1191, KIAA1328, KIF11, KIF13B, KIF14, KIF15, KIF1B, KIF20A, KIF21B, KIF27, KIF3A, KLF2, KLHDC4, KLHL2, KLHL5, KLRF1, KMT2B, KMT2C, KMT5A, KMT5B, KNL1, KPNA3, KPNA5, KRABD3, KRIT1, KTN1, KYAT1, LARP1B, LARS2, LAT2, LATS2, LBR, LCOR, LEMD3, LEPROT, LETMD1, LGALS9, LIG3, LILRA1, LILRB2, LILRB4, LIMK2, LMAN2L, LMBR1, LMBR1L, LMBRD1, LMLN, LMNB2, LMO7, LONRF3, LOXL3, LPCAT3, LPCAT4, LRCH3, LRCH4, LRIG2, LRRC45, LRRCC1, LRRFIP1, LRRFIP2, LRRK1, LSM14A, LSM14B, LSS, LTAP1, LTB, LY75, LY9, LYN, LYRM1, LYSMD4, LZTFL1, MAD1L1, MADD, MAIP1, MAK16, MALT1, MAMDC2, MAN2A2, MAN2C1, MANBAL, MAP3K1, MAP4K1, MAP4K2, MAP4K3, MAP4K4, MAP7D3, MAPK12, MAPK3, MAPK8, MAPK8IP3, MAPKAPK5, MAPKBP1, MAST2, MAST3, MAU2, MBD1, MBNL1, MBNL2, MBTPS1, MCCC1, MCM3, MCM6, MCM8, MCTP1, MDN1, MEAF6, MED12, MED12L, MED14, MED15, MED16, MED23, MEF2D, MEGF6, MEI1, MELK, METTL21A, METTL4, METTL8, MFF, MFSD8, MIB2, MICAL1, MIDEAS, MILR1, MINDY1, MINDY3, MINK1, MLC1, MLH1, MLLT10, MMS22L, MNAT1, MON2, MOV10, MPP7, MPV17, MRE11, MRNIP, MROH1, MROH6, MRPL2, MRPL55, MS4A7, MSN, MSRB3, MT1E, MTA1, MTERF1, MTFR1L, MTG1, MTHFD1, MTMR1, MTMR10, MTMR2, MTMR3, MTR, MTRF1, MTRFR, MUTYH, MX1, MX2, MYCBP2, MYL6, MYO15B, MYO5A, NAA25, NAB2, NADK, NAPRT, NBEAL2, NBPF3, NCAPD3, NCF2, NCOA2, NCOR1, NCOR2, NCSTN, NDC1, NDFIP1, NDOR1, NDUFA8, NDUFAF5, NDUFAF7, NDUFB5, NDUFS7, NDUFV3, NEDD8, NEK4, NEURL4, NFAT5, NFATC1, NFATC2, NFE2, NFKB1, NFKB2, NFKBIE, NFU1, NGLY1, NHERF1, NHLRC3, NIBAN3, NIN, NIPA1, NISCH, NIT1, NKG7, NLRC5, NLRP1, NMNAT3, NNT, NOL10, NOLC1, NPC1, NPHP3, NPHP4, NR1D2, NR1H3, NR2C1, NR2C2, NRIP3, NSD1, NSD2, NSMF, NT5C2, NUBP2, NUDCD3, NUDT13, NUDT22, NUDT9, NUMA1, NUP160, NUP188, NUP42, NUP54, NUP62, OBSCN, OCEL1, OCIAD2, OFD1, OGFOD2, OGG1, OGT, OSBPL5, OSBPL8, OSBPL9, OVGP1, OXCT1, OXR1, P2RX4, P4HTM, PABIR3, PACRGL, PACS1, PACSIN2, PADI4, PAICS, PALB2, PAN2, PAPOLG, PAQR3, PARP8, PARPBP, PASK, PATZ1, PCF11, PCID2, PCIF1, PCK2, PCM1, PCNT, PCNX1, PCSK7, PDCD10, PDCD6, PDE8A, PDK1, PDLIM2, PDLIM7, PDPR, PDS5A, PDSS2, PEF1, PELP1, PER1, PEX11A, PEX19, PEX5, PEX6, PFAS, PFDN5, PFKFB4, PGAP2, PGAP3, PGAP6, PGBD1, PHACTR2, PHC1, PHF1, PHF2, PHF20, PHF20L1, PHF21A, PHF3, PHIP, PHKA2, PHKB, PHLDB1, PHTF1, PHTF2, PIAS2, PICALM, PICK1, PIEZO1, PIGB, PIGF, PIK3C2A, PIK3C2B, PIK3R4, PIK3R6, PIKFYVE, PIM2, PIN4, PINX1, PITRM1, PKD1, PKN3, PLAC8, PLAGL1, PLB1, PLCB1, PLCB2, PLCG1, PLD3, PLEKHM1, PLSCR1, PLSCR3, PLXNB1, PM20D2, PMF1, PMS2, PNISR, POC1B, POGLUT3, POGZ, POLA1, POLA2, POLB, POLG, POLM, POLQ, POLR3A, POLR3B, POM121, POMGNT1, POPDC2, POU6F1, PPARA, PPCDC, PPFIBP1, PPIP5K2, PPM1A, PPP1R12A, PPP1R21, PPP2R3C, PPP2R5C, PPP2R5D, PPP3CB, PPRC1, PRDX3, PREB, PREPL, PRKAB2, PRKACA, PRKAG1, PRKCI, PRKD3, PRKDC, PRMT2, PRMT7, PROSER3, PRPF31, PRPSAP2, PRR14, PRR5L, PRRC2A, PRSS27, PSD4, PSEN2, PSMA4, PSMB3, PSMB9, PSMD1, PSMD2, PSMD5, PSPH, PSTPIP1, PTCD3, PTCH2, PTK2B, PTK7, PTPA, PTPMT1, PTPN22, PTPN4, PTPRA, PTRH1, PTS, PUF60, PUM1, PUM3, QTGAL, R3HDM1, RAB2B, RAB34, RAB3GAP2, RAB4A, RABEP1, RABEP2, RABGAP1L, RABL3, RAD17, RAD51D, RAD52, RALGAPA1, RAP1GDS1, RAPGEF2, RAPGEF6, RASSF2, RBBP7, RBCK1, RBIS, RBL2, RBM10, RBM12B, RBM23, RBM27, RBM48, RBMS2, RCC1, REPS1, RERE, RETREG3, REXO2, REXO4, REXO5, RFWD3, RFX2, RFX5, RFXANK, RGL2, RGP1, RGS19, RHOT1, RHOU, RIF1, RILPL2, RIMKLB, RIPK3, RMC1, RMDN3, RMP64, RNF10, RNF111, RNF135, RNF181, RNF19A, RNF213, RNF38, RNF8, RNH1, RPE, RPP40, RPRD2, RPS6KA1, RPS6KB2, RRN3, RSU1, RTCA, RTKN, RTN3, RTN4, RTTN, RUBCNL, S100PBP, SAMSN1, SANBR, SART3, SBNO2, SCAMP4, SCAP, SCARF2, SCLY, SCNN1D, SDAD1, SDCCAG8, SEC16A, SEC31A, SECISBP2, SEL1L, SEL1L3, SEMA6C, SENP5, SEPHS1, SEPSECS, SEPTIN8, SERINC1, SESN1, SESN3, SETD5, SF1, SFI1, SFMBT1, SGMS1, SGPL1, SH3BP2, SHC1, SIK3, SIPA1, SIPA1L3, SIRAL2, SIRT6, SKA2, SKIC2, SLC12A7, SLC14A1, SLC15A2, SLC17A5, SLC20A2, SLC22A16, SLC25A1, SLC25A25, SLC26A6, SLC27A3, SLC29A1, SLC30A5, SLC33A1, SLC35A3, SLC35B3, SLC35D4, SLC35F5, SLC35F6, SLC36A4, SLC37A3, SLC38A6, SLC38A9, SLC39A13, SLC39A9, SLC3A2, SLC43A1, SLC43A2, SLC45A3, SLC4A7, SLC50A1, SLC5A6, SLC66A2, SLC67A2, SLC6A6, SLC71A2, SLC7A6, SLC9A8, SLC9B1, SLC9D1, SLCO4A1, SLTM, SMARCAD1, SMARCC2, SMC1A, SMC5, SMG1, SMG7, SMIM29, SMOX, SMUG1, SMURF1, SNAP47, SNRPA1, SNX13, SNX14, SOCS7, SON, SORL1, SP100, SP110, SP140L, SPAG5, SPAG9, SPART, SPATS2, SPHK2, SPNS1, SPNS3, SPOUT1, SPRYD3, SPTAN1, SRM, SRPK2, SRPRA, SRSF10, SSBP2, ST8SIA4, STAG1, STARD10, STAT4, STAT6, STAU2, STK10, STK11IP, STK39, STK40, STPG1, STRADA, STX2, STXBP5, STYXL1, SUN1, SUN2, SUOX, SUPT20H, SUPT3H, SUSD1, SWAP70, SYNE2, SYNJ2, SYTL1, SYTL3, TAF1, TAF1A, TAF6L, TANGO2, TAOK2, TAPBP, TARBP1, TARBP2, TBC1D10C, TBC1D13, TBC1D15, TBC1D17, TBC1D22B, TBC1D2B, TBC1D5, TBCD, TBCEL, TBCK, TBL3, TC2N, TCEA1, TCERG1, TCF3, TCOF1, TCP1, TCP11L1, TCP11L2, TCTN1, TCTN2, TDG, TDP1, TECPR1, TENT2, TEP1, TESK1, TESPA1, TFDP2, TGS1, THADA, THEMIS2, THOC1, THOC2, THUMPD2, THYN1, TICRR, TIE1, TIMM44, TJP2, TK2, TLE4, TLK2, TM6SF1, TMC6, TMC8, TMEM106B, TMEM126A, TMEM126B, TMEM14B, TMEM165, TMEM18, TMEM181, TMEM185A, TMEM216, TMEM218, TMEM237, TMEM33, TMEM39A, TMEM44, TMEM50B, TMEM62, TMEM63A, TMEM69, TMOD4, TMPRSS5, TMTC4, TNFRSF12A, TNFSF12-TNFSF13, TNFSF13B, TNIP1, TNPO3, TOGARAM1, TOLLIP, TONSL, TP53I13, TPCN2, TPK1, TRA2A, TRAIP, TRAK2, TRAM1, TRAPPC11, TRAPPC4, TRAT1, TRIM41, TRIQK, TRMT1, TRMT10B, TRMT11, TRMT1L, TRMT2A, TRMT2B, TRMT61B, TRPM2, TRPM7, TRPV1, TRPV2, TRRAP, TSEN15, TSLIG1, TSNARE1, TSPAN2, TSPOAP1, TSTD1, TSTD2, TTC17, TTC21A, TTC21B, TTC31, TTC39C, TTLL3, TTLL5, TTYH3, TUBA4A, TUBD1, TUBGCP6, TUFM, TULP4, TUT4, TVP23C, TWF1, TXNDC11, TYW5, U2AF1L4, UBA7, UBE2F, UBE2W, UBE3A, UBE3B, UBE3C, UBE4A, UBN1, UBQLN1, UBR4, UBR7, UBTF, UCHL3, UFD1, UHRF2, ULK3, ULK4, UNC119, UNK, UNKL, UPF3A, UQCRH, URB1, USF2, USP13, USP18, USP25, USP30, USP4, USP40, USP43, USP45, USP49, USP53, USP8, UTP15, UTP25, VAC14, VARS2, VEZT, VIPAS39, VMP1, VPS13B, VPS13C, VPS13D, VPS26C, VPS29, VPS35L, VPS52, VPS9D1, VRK2, WASHC2A, WASHC2C, WDR11, WDR19, WDR41, WDR49, WDR53, WDR59, WDR62, WDR76, WDR77, WDSUB1, WIZ, WNK1, WRAP73, WWP1, XPNPEP3, XPO1, XPO4, XRCC3, XRN1, XRN2, XYLT2, YARS1, YIF1A, YIPF4, YTHDC2, ZBTB2, ZBTB37, ZBTB49, ZC3H11A, ZC3H14, ZC3H18, ZCRB1, ZDHHC3, ZDHHC4, ZDHHC6, ZEB2, ZFAND6, ZFAT, ZFYVE16, ZFYVE21, ZFYVE26, ZFYVE27, ZGRF1, ZMAT3, ZNF107, ZNF133, ZNF141, ZNF2, ZNF202, ZNF236, ZNF266, ZNF273, ZNF274, ZNF276, ZNF34, ZNF385A, ZNF397, ZNF420, ZNF43, ZNF438, ZNF493, ZNF512, ZNF518A, ZNF528, ZNF611, ZNF620, ZNF638, ZNF655, ZNF714, ZNF75D, ZNF766, ZNF782, ZNF786, ZNF789, ZNF85, ZNF92, ZNG1A, ZNG1B, ZSCAN12, ZSCAN16, ZSCAN25, ZSCAN29, ZSCAN32, ZSCAN9, ZSWIM7, ZSWIM8, ZWILCH

Column: EMBJ-42-e110496-s004.xlsx-SE_JCEC-geneSymbol
Caption: inclusion value difference of > 0.05 and FDR‐adjusted P‐value < 0.15; Fig 6D, Dataset **EV6**  Dataset EV6  Click here for additional data file
Genes (1626): AACS, AAMDC, AARS2, AASDH, ABCA1, ABCA7, ABCB7, ABCC1, ABHD3, ABI1, ACAP3, ACER3, ACOX3, ACP1, ACSF3, ACVR1B, ADA, ADAM8, ADARB1, ADCY7, ADD3, ADGRB1, ADGRE2, ADGRG5, ADPGK, ADSL, AFF1, AFG1L, AFMID, AGAP2, AGAP3, AGAP4, AGER, AGL, AGO4, AGPAT3, AGPS, AGTPBP1, AHCTF1, AHI1, AKAP8, AKAP9, AKR1A1, AKT1, ALKBH3, AMN1, AMPD2, AMPD3, ANAPC10, ANAPC11, ANAPC16, ANGEL2, ANKAR, ANKFY1, ANKHD1, ANKMY1, ANKRD10, ANKRD26, ANKRD27, ANKRD36C, ANKRD44, ANKRD52, ANKRD6, ANKZF1, ANPEP, ANXA11, ANXA2, ANXA5, AP2A2, AP3D1, AP3S1, AP4M1, APAF1, APBA2, APH1A, APH1B, APIP, APOO, APPL2, APTX, AQR, ARAP1, ARF4, ARFGAP3, ARFGEF1, ARFGEF2, ARFIP2, ARHGAP15, ARHGAP17, ARHGAP25, ARHGAP27, ARHGAP9, ARHGEF1, ARHGEF10, ARHGEF40, ARHGEF9, ARID1A, ARID3A, ARID3B, ARL1, ARL5A, ARMC10, ARMC6, ARMC8, ARRB1, ARRB2, ARSD, ARVCF, ASL, ASPSCR1, ATAD3B, ATAD5, ATAT1, ATF2, ATF7, ATG2A, ATG4B, ATG4D, ATP10D, ATP11A, ATP11C, ATP13A2, ATP2A3, ATP2C1, ATP5MJ, ATP5PB, ATP7B, ATP8A1, ATP8B4, ATP9B, ATXN2L, ATXN3, ATXN7, AUH, AVIL, AXIN1, B3GALNT2, BAG6, BAIAP2, BANP, BAP1, BARD1, BAZ1A, BAZ2A, BAZ2B, BBS9, BCAS3, BCR, BECN1, BEND5, BIN3, BIRC6, BLMH, BLNK, BLTP1, BLTP2, BPHL, BPTF, BRCC3, BRF1, BRPF3, BRSK1, BRWD3, BTBD3, BTBD8, BTG3, BTN2A2, BTN3A2, BTN3A3, BUD13, C10orf88, C1orf162, C22orf39, C2CD5, C2orf76, C5orf34, C9orf85, CACNB1, CAD, CALU, CAMK2G, CAPN3, CAPN7, CARD19, CASD1, CASP1, CASP10, CASP3, CASP4, CAST, CATSPER1, CATSPER2, CATSPERG, CBLB, CBX8, CC2D1B, CCAR2, CCDC107, CCDC125, CCDC134, CCDC138, CCDC157, CCDC174, CCDC180, CCDC191, CCDC28B, CCDC30, CCDC32, CCDC57, CCDC88A, CCDC88B, CCDC92, CCNL1, CCNQ, CCNY, CD22, CD33, CD3D, CD4, CD44, CD46, CD53, CD6, CDAN1, CDC16, CDC45, CDC7, CDCA3, CDK19, CDK4, CDK5RAP1, CDK5RAP2, CDKAL1, CDKL3, CDKN2C, CENPC, CENPL, CENPU, CEP128, CEP131, CEP152, CEP162, CEP164, CEP290, CEP70, CEP72, CEP76, CERS4, CFAP44, CFL2, CHAF1B, CHD1L, CHD2, CHD6, CHD9, CHFR, CHRFAM7A, CIC, CIT, CKLF, CLASRP, CLCN2, CLCN3, CLEC2D, CLHC1, CLIP1, CLIP2, CLK1, CLK2, CLN3, CLTC, CMC1, CMTR1, CNOT2, CNTRL, COA8, COL24A1, COMMD9, COP1, COPB2, COPS7B, COQ3, COQ6, COX10, COX20, CPEB4, CPLANE1, CPM, CPNE1, CPPED1, CPSF6, CRACR2A, CREBBP, CREM, CRTC1, CRYZ, CSDE1, CSF1R, CSF2RB, CSGALNACT2, CSNK2A1, CSPP1, CTBP2, CTCF, CUL3, CUL4B, CUL7, CUL9, CWC22, CXXC1, CYB561A3, CYB5A, CYB5R5, CYRIB, DAPK1, DAXX, DCAF17, DCP2, DDIAS, DDX11, DENND1B, DENND3, DENND4B, DENND4C, DENND6B, DERL1, DGKA, DGKD, DGKG, DGKQ, DGKZ, DGLUCY, DGUOK, DHFR, DHPS, DHRS12, DHRS7, DHX37, DHX57, DHX58, DICER1, DIS3, DIS3L2, DLG1, DLG4, DLGAP4, DLST, DMXL1, DMXL2, DNA2, DNAAF11, DNAAF5, DNAJA1, DNAJB6, DNAJC1, DNAJC13, DNAJC24, DNAL1, DNM1L, DNMT1, DNMT3A, DNMT3B, DNPEP, DOCK10, DOCK5, DOCK8, DOK1, DOK2, DOP1B, DPH5, DPH7, DPY19L4, DPYSL2, DSCC1, DSTYK, DTNBP1, DTYMK, DUSP4, DYNC2I1, DYNC2LI1, DZIP3, EAF2, EBPL, ECHDC2, EFCAB14, EFL1, EFNA3, EFR3A, EGFL7, EGLN2, EHMT1, EHMT2, EIF2A, EIF2B4, EIF2B5, EIF2D, EIF4A2, EIF4E2, EIF4G1, EIF5, EIF5B, EIF6, ELOVL1, ELP2, ELP5, ELP6, EMC10, EMC8, EML2, EML3, ENKD1, ENOPH1, ENTPD4, EOGT, EP400, EPB41, EPG5, EPHB4, EPHB6, EPS15, ERCC6L2, ERCC8, ERMP1, ERN1, ESYT1, ESYT2, ETHE1, ETV5, EWSR1, EXO5, EXOC1, EXOC2, EXOSC10, EXOSC2, EZH2, FAAP20, FAM120B, FAM135A, FAM13A, FAM13B, FAM193A, FAM20B, FAM228B, FAM3A, FAM53C, FANCA, FANCC, FANCE, FANCG, FANCI, FANCM, FAR2, FARP2, FASN, FASTK, FBL, FBXL4, FBXO28, FBXO32, FBXO4, FBXO42, FBXO44, FBXW11, FBXW7, FCGR2B, FCHO1, FCHSD1, FCRL1, FGD6, FGGY, FHIP1B, FHOD1, FIP1L1, FKBP7, FKRP, FLACC1, FLCN, FLNA, FLNB, FLOT1, FLT3, FMNL1, FMO5, FN3KRP, FNDC3B, FOXK2, FOXM1, FOXP4, FOXRED1, FSD1L, FUBP3, FUZ, FYN, FYRD1, FZD6, GAK, GALE, GALNS, GALNT10, GALNT6, GALNT7, GATD1, GBA2, GCLC, GCN1, GCNT1, GCSH, GEMIN7, GFM1, GGA1, GGA3, GHRL, GIGYF2, GIMAP8, GK, GLS, GLYR1, GMFG, GMPPB, GNB1L, GNB5, GNLY, GOLGA2, GOLGA3, GOLGA4, GOSR1, GOSR2, GPAT4, GPBP1L1, GPCPD1, GPD1L, GPR108, GPR137, GPR137B, GRAMD1A, GRAMD4, GRB10, GRHPR, GRK3, GSDMB, GSK3B, GSTP1, GTF2I, GTF3A, GTF3C2, GTPBP10, GTSE1, GUF1, GUSB, GXYLT1, HAAO, HACL1, HACL2, HAUS1, HAUS3, HAUS5, HAUS7, HCLS1, HDAC5, HDAC7, HDIP1, HEATR6, HELZ2, HERC1, HERC3, HESX1, HEXA, HEXD, HGH1, HIC2, HIF1AN, HIRA, HIVEP3, HM13, HMGCR, HNRNPA1, HNRNPA2B1, HNRNPD, HNRNPR, HPS1, HPS4, HPS5, HRAS, HSF4, HSPH1, HTT, HUWE1, IBTK, ICAM3, ICMT, IDNK, IFI16, IFI44, IFRD2, IFT122, IFT172, IFT20, IFT54, IFT88, IGF2R, IGFLR1, IKBKB, IKZF1, IKZF5, IL17RA, IL18BP, IL1RAP, IL2RG, IL4R, IL7R, ILF3, IMMP1L, ING4, INO80E, INPP4B, INPP5K, INPPL1, INTS2, INTS6, IPO4, IQGAP3, ISOC2, ITGA6, ITGAV, ITGB7, ITPA, ITPR1, ITPR2, IVD, KAT6B, KATNA1, KATNIP, KCNMB3, KCTD17, KCTD20, KDM3B, KDM4B, KIAA1191, KIAA1328, KIF11, KIF13B, KIF14, KIF15, KIF1B, KIF20A, KIF21B, KIF27, KIF3A, KIF9, KLF2, KLHDC4, KLHL2, KLRF1, KMT2B, KMT2C, KMT5A, KMT5B, KNL1, KPNA3, KPNA5, KRABD3, KRIT1, KTN1, KYAT1, LANCL2, LARP4, LARS2, LAT2, LATS2, LBR, LCA5L, LCOR, LEMD3, LEPROT, LETMD1, LGALS9, LIG3, LILRA1, LILRB2, LILRB4, LIMK2, LMAN2L, LMBR1, LMBR1L, LMBRD1, LMLN, LMNB2, LMO7, LNX2, LONRF3, LOXL3, LPCAT3, LPCAT4, LRCH3, LRCH4, LRIG2, LRRC45, LRRCC1, LRRFIP1, LRRFIP2, LRRK1, LSM14A, LSM14B, LSS, LTAP1, LTB, LTBR, LY75, LY9, LYN, LYRM1, LZTFL1, MAD1L1, MADD, MAIP1, MAK16, MALT1, MAMDC2, MAN1C1, MAN2A2, MAN2B1, MAN2C1, MANBAL, MAP4K1, MAP4K2, MAP4K3, MAP4K4, MAP7D3, MAPK12, MAPK3, MAPK8, MAPK8IP3, MAPKAPK5, MAPKBP1, MAST2, MAST3, MAU2, MBD1, MBNL1, MBNL2, MBTPS1, MCCC1, MCM3, MCM6, MCM8, MCTP1, MDN1, MEAF6, MED12, MED12L, MED14, MED15, MED16, MED23, MED25, MEF2D, MEGF6, MEI1, MELK, METTL21A, METTL4, METTL8, MFF, MFSD8, MIB2, MICAL1, MIDEAS, MILR1, MINDY1, MINDY3, MINK1, MKS1, MLC1, MLH1, MLLT10, MMS19, MMS22L, MNAT1, MON1B, MON2, MOSMO, MOV10, MPP7, MPV17, MRC2, MRE11, MRNIP, MROH1, MROH6, MRPL2, MRPL55, MS4A7, MSN, MSRB3, MT1E, MTA1, MTERF1, MTFR1L, MTG1, MTHFD1, MTMR1, MTMR2, MTMR3, MTR, MTRF1, MTRFR, MUC1, MUTYH, MX1, MX2, MYB, MYCBP2, MYL6, MYO15B, MYO5A, NAA25, NADK, NAPRT, NAT1, NBAS, NBEAL2, NBPF3, NCAPD3, NCAPG2, NCF2, NCOA2, NCOR1, NCOR2, NCSTN, NDC1, NDFIP1, NDOR1, NDUFA8, NDUFAF5, NDUFAF7, NDUFB5, NDUFS7, NDUFS8, NDUFV3, NEDD8, NEK4, NEURL4, NFAT5, NFATC1, NFATC2, NFATC2IP, NFE2, NFKB1, NFKB2, NFKBIE, NFU1, NGLY1, NIBAN3, NIPA1, NISCH, NKG7, NLRC5, NLRP1, NMNAT3, NNT, NOD1, NOL10, NOLC1, NPC1, NPHP3, NPHP4, NR1D2, NR1H3, NR2C1, NR2C2, NRIP3, NSD1, NSD2, NSMF, NT5C2, NTPCR, NUBP2, NUDCD3, NUDT13, NUDT22, NUDT9, NUMA1, NUP133, NUP160, NUP188, NUP42, NUP62, OBSCN, OCEL1, OCIAD2, OFD1, OGG1, OGT, OSBP, OSBPL5, OSBPL8, OSBPL9, OVGP1, OXCT1, OXR1, P2RX1, P2RX4, P4HTM, PABIR3, PACRGL, PACS1, PACSIN2, PADI4, PAFAH1B2, PAICS, PALB2, PAPOLG, PAQR3, PARP14, PARP8, PARPBP, PASK, PATZ1, PCF11, PCID2, PCIF1, PCK2, PCM1, PCNT, PCNX1, PCSK7, PDCD10, PDCD6, PDE8A, PDK1, PDLIM2, PDLIM5, PDLIM7, PDPR, PDS5A, PDSS2, PEF1, PELP1, PER1, PER2, PEX11A, PEX19, PEX5, PEX6, PFAS, PFDN5, PFKFB4, PGAP2, PGAP3, PGAP6, PGBD1, PGS1, PHC1, PHF1, PHF11, PHF2, PHF20, PHF20L1, PHF21A, PHF3, PHIP, PHKA2, PHKB, PHKG1, PHLDB1, PHTF1, PHTF2, PIAS2, PICALM, PICK1, PIEZO1, PIGB, PIGF, PIGT, PIK3C2A, PIK3C2B, PIK3R4, PIK3R6, PIKFYVE, PILRB, PIM2, PIN4, PINX1, PIP4K2C, PIP5K1C, PISD, PITRM1, PKD1, PKN3, PKP4, PLAC8, PLAGL1, PLB1, PLCB1, PLCB2, PLCG1, PLD1, PLD3, PLEC, PLEKHM1, PLSCR1, PLSCR3, PLXNB1, PM20D2, PMF1, PMS2, PNPLA6, POC1B, POGLUT3, POLA1, POLA2, POLB, POLG, POLH, POLK, POLM, POLQ, POLR2A, POLR3A, POLR3B, POM121, POMGNT1, POPDC2, POU6F1, PPARA, PPCDC, PPFIBP1, PPIP5K2, PPM1A, PPOX, PPP1R21, PPP2R2D, PPP2R3C, PPP2R5A, PPP2R5C, PPP2R5D, PPP3CB, PPP6R2, PPRC1, PRDM15, PRDM2, PRDM8, PRDX3, PREB, PREPL, PRKAB2, PRKACA, PRKCI, PRKD3, PRKDC, PRMT2, PRMT7, PROSER3, PRPF31, PRPF6, PRPSAP2, PRR14, PRR5L, PRRC2A, PRSS27, PSD4, PSEN2, PSMA4, PSMB3, PSMB9, PSMD1, PSMD2, PSMD5, PSPH, PSTPIP1, PTBP1, PTCD3, PTCH2, PTGS1, PTK2B, PTK7, PTPMT1, PTPN22, PTPN4, PTPRA, PTRH1, PTRH2, PTS, PUF60, PUM1, PUM3, PXN, PYGM, QPRT, QTGAL, QTMAN, R3HDM1, RAB2B, RAB34, RAB3GAP2, RAB4A, RABEP1, RABEP2, RABGAP1, RABGAP1L, RABL3, RAD17, RAD51D, RAD52, RALGAPA1, RAP1GDS1, RAPGEF2, RAPGEF6, RASSF2, RBBP7, RBCK1, RBIS, RBL2, RBM10, RBM12B, RBM23, RBM27, RBM48, RBM6, RBMS2, RCC1, RELA, REPS1, RERE, RETREG2, RETREG3, REX1BD, REXO2, REXO4, REXO5, RFWD3, RFX2, RFX5, RFXANK, RGL2, RGP1, RGPD8, RGS19, RHOT1, RHOU, RIC8B, RIF1, RILPL2, RIMKLB, RIPK3, RMC1, RMDN3, RMP64, RNF10, RNF111, RNF135, RNF14, RNF167, RNF181, RNF19A, RNF213, RNF38, RNF8, RNH1, RO60, RPE, RPP40, RPRD2, RPS6KA1, RPS6KB2, RREB1, RRN3, RSU1, RTCA, RTKN, RTN4, RTTN, RUBCNL, S100PBP, SAMSN1, SANBR, SART3, SBNO2, SCAMP4, SCARF2, SCLY, SCNN1D, SDAD1, SDCCAG8, SEC11A, SEC16A, SEC31A, SEC31B, SECISBP2, SEL1L, SEL1L3, SEMA6C, SENP5, SEPHS1, SEPSECS, SEPTIN8, SERINC1, SERPING1, SESN1, SESN3, SETD5, SETDB2, SFI1, SFMBT1, SFMBT2, SGMS1, SH3BP2, SHC1, SIGLEC10, SIK3, SIPA1, SIPA1L2, SIPA1L3, SIRAL2, SIRT6, SKA2, SKP2, SLC12A7, SLC14A1, SLC15A2, SLC17A5, SLC20A1, SLC20A2, SLC22A16, SLC25A1, SLC25A25, SLC25A44, SLC26A6, SLC27A3, SLC29A1, SLC30A5, SLC33A1, SLC35A3, SLC35B3, SLC35D4, SLC35F5, SLC36A4, SLC37A3, SLC37A4, SLC38A6, SLC38A9, SLC39A13, SLC39A4, SLC39A9, SLC3A2, SLC43A1, SLC43A2, SLC4A7, SLC50A1, SLC5A6, SLC66A2, SLC67A2, SLC6A6, SLC71A2, SLC7A6, SLC9A8, SLC9B1, SLC9D1, SLCO3A1, SLCO4A1, SLMAP, SLTM, SMARCAD1, SMARCC1, SMARCC2, SMC1A, SMC4, SMC5, SMG1, SMG7, SMIM29, SMOX, SMUG1, SMURF1, SNAP47, SND1, SNRPA1, SNX13, SNX14, SOCS7, SON, SORL1, SP100, SP110, SP140L, SPAG5, SPAG9, SPART, SPATS2, SPHK2, SPNS1, SPNS3, SPOUT1, SPRING1, SPRYD3, SPTAN1, SREBF2, SRM, SRPK2, SRPRA, SRSF10, SSBP2, ST3GAL5, ST8SIA4, STAG1, STARD10, STAT1, STAT4, STAT6, STAU2, STK10, STK11IP, STK39, STK40, STPG1, STRADA, STX2, STXBP5, STYXL1, SUN1, SUN2, SUOX, SUPT20H, SUPT3H, SUSD1, SWAP70, SYNE2, SYNJ2, SYTL1, SYTL3, TAF1, TAF1A, TAF1D, TAF2, TAF6L, TANGO2, TAOK2, TAPBP, TARBP1, TARBP2, TBC1D10B, TBC1D10C, TBC1D13, TBC1D15, TBC1D17, TBC1D22B, TBC1D2B, TBC1D5, TBCD, TBCEL, TBCK, TBL1X, TBL3, TC2N, TCEA1, TCERG1, TCF3, TCOF1, TCP1, TCP11L1, TCP11L2, TCTN1, TCTN2, TDG, TDP1, TECPR1, TENT2, TEP1, TESK1, TESPA1, TET2, TFDP2, TGS1, THADA, THEMIS2, THOC1, THOC2, THUMPD2, THYN1, TICRR, TIE1, TIMM44, TJP2, TK2, TLE4, TLK2, TM6SF1, TMC6, TMC8, TMCO6, TMEM106B, TMEM126A, TMEM126B, TMEM14B, TMEM165, TMEM18, TMEM181, TMEM216, TMEM237, TMEM33, TMEM44, TMEM50B, TMEM62, TMEM63A, TMEM63B, TMEM67, TMOD4, TMPRSS5, TMTC4, TNFRSF12A, TNFSF12-TNFSF13, TNFSF13B, TNIP1, TNPO3, TOGARAM1, TOLLIP, TOM1L2, TONSL, TOP3B, TOR2A, TP53I13, TPCN2, TPK1, TRA2A, TRAIP, TRAK2, TRAM1, TRAPPC11, TRAPPC4, TRAT1, TREX2, TRIM41, TRIQK, TRMT1, TRMT10B, TRMT11, TRMT1L, TRMT2A, TRMT2B, TRMT61B, TRPM2, TRPM7, TRPV1, TRRAP, TSC1, TSEN15, TSEN54, TSLIG1, TSNARE1, TSPAN2, TSPOAP1, TSTD1, TSTD2, TTC17, TTC21A, TTC21B, TTC31, TTC39C, TTLL5, TTYH3, TUBA4A, TUBD1, TUBGCP3, TUBGCP6, TUFM, TULP4, TUT4, TVP23C, TWF1, TXNDC11, TYMP, TYW5, U2AF1L4, UBA1, UBA6, UBA7, UBE2F, UBE2W, UBE3A, UBE3B, UBE3C, UBE4A, UBN1, UBR1, UBR4, UBTF, UCHL3, UFD1, UHRF2, ULK3, ULK4, UNC119, UNK, UNKL, UPF3A, UQCRH, URB1, USF2, USP13, USP18, USP25, USP30, USP33, USP4, USP40, USP43, USP45, USP49, UTP15, UTP25, VAC14, VARS2, VEZT, VIPAS39, VPS13B, VPS13C, VPS13D, VPS26C, VPS29, VPS35L, VPS4B, VPS52, VPS9D1, VRK2, WASHC2A, WASHC2C, WASHC5, WDR11, WDR19, WDR41, WDR49, WDR53, WDR59, WDR62, WDR70, WDR76, WDR77, WDSUB1, WNK1, WRAP73, WWP1, XAF1, XPNPEP3, XPO1, XPO4, XRCC3, XRN1, XRN2, XYLT2, YARS1, YIF1A, YIPF4, YPEL5, YTHDC2, YTHDF1, ZBTB2, ZBTB21, ZBTB24, ZBTB37, ZBTB49, ZC3H14, ZC3H18, ZCRB1, ZDHHC3, ZDHHC4, ZDHHC6, ZEB2, ZFAND6, ZFAT, ZFYVE16, ZFYVE21, ZFYVE26, ZFYVE27, ZGRF1, ZHX1, ZKSCAN7, ZMAT3, ZMYM5, ZMYND8, ZNF100, ZNF107, ZNF133, ZNF141, ZNF2, ZNF202, ZNF223, ZNF236, ZNF266, ZNF273, ZNF274, ZNF276, ZNF34, ZNF385A, ZNF397, ZNF420, ZNF43, ZNF438, ZNF493, ZNF512, ZNF518A, ZNF528, ZNF611, ZNF620, ZNF638, ZNF655, ZNF707, ZNF714, ZNF75D, ZNF766, ZNF782, ZNF786, ZNF823, ZNF85, ZNF92, ZNG1A, ZNG1B, ZSCAN12, ZSCAN16, ZSCAN25, ZSCAN29, ZSCAN32, ZSCAN9, ZSWIM7, ZSWIM8, ZWILCH, ZZEF1

Column: EMBJ-42-e110496-s004.xlsx-RI_JC-geneSymbol
Caption: inclusion value difference of > 0.05 and FDR‐adjusted P‐value < 0.15; Fig 6D, Dataset **EV6**  Dataset EV6  Click here for additional data file
Genes (38): AP1G2, BDH2, C8orf33, CRBN, DDX24, DDX27, DDX39A, DDX47, DNAJC2, DOCK8, ELP5, FCGR2B, GLYR1, GPAT2, HTT, IDH3B, LUC7L, METTL5, NAA40, NIT2, NRBP2, NXF1, PILRB, RANGRF, RASSF4, RREB1, RRP12, SFT2D1, SKIC2, SLC44A2, SLC48A1, TEFM, TNFRSF10B, UNC50, USP16, WDR11, ZFYVE26, ZSWIM7

Column: EMBJ-42-e110496-s004.xlsx-RI_JCEC-geneSymbol
Caption: inclusion value difference of > 0.05 and FDR‐adjusted P‐value < 0.15; Fig 6D, Dataset **EV6**  Dataset EV6  Click here for additional data file
Genes (39): ABCA7, AFTPH, AP1G2, BDH2, C1QTNF9B, C8orf33, CC2D1B, COMMD3, CYP3A5, DDX24, DDX27, DDX39A, DDX47, DNAJC2, DOCK8, GLYR1, GPAT2, HTT, IDH3B, LCOR, NAA40, NIT2, NRBP2, NSD1, NXF1, RANGRF, RREB1, RRP12, SLC25A3, SLC25A37, SLC44A2, SLC48A1, ST3GAL1, SUPT7L, TNFRSF10B, ULK2, WDR11, XPNPEP1, ZSWIM7

Column: EMBJ-42-e110496-s004.xlsx-A3SS_JC-geneSymbol
Caption: inclusion value difference of > 0.05 and FDR‐adjusted P‐value < 0.15; Fig 6D, Dataset **EV6**  Dataset EV6  Click here for additional data file
Genes (53): ARID3B, ATXN2L, AUP1, B4GALT3, BAP1, BDP1, CAPNS1, CBX7, CCHCR1, CD300LF, CPLANE1, CSF3R, DDX11, DNAJC10, EIF2B4, EMSY, EXD2, FLYWCH1, HROB, IDH3A, ILF3, IRF3, KCNAB3, LCOR, LYPLAL1, MAP7D1, MKNK2, MTA1, MUC1, NUSAP1, PATZ1, PDE1B, PRRC2C, RANGRF, RNF32, SCAF4, SCYL1, SDAD1, SLC11A2, SLC35H1, SNX21, ST7L, SUGP1, SYNRG, TATDN3, TBC1D16, TENT2, TMEM63A, TRMT10A, TRRAP, USP19, VEZT, ZNF638

Column: EMBJ-42-e110496-s004.xlsx-A3SS_JCEC-geneSymbol
Caption: inclusion value difference of > 0.05 and FDR‐adjusted P‐value < 0.15; Fig 6D, Dataset **EV6**  Dataset EV6  Click here for additional data file
Genes (62): ARID3B, ATXN2L, AUP1, B4GALT3, BAP1, BDP1, CAPNS1, CARD19, CBX7, CCHCR1, CD300LF, CPLANE1, CSF3R, DDX11, DNAJC10, EIF2B4, EMSY, EXD2, FAM135A, FLYWCH1, GPAT2, HELB, HROB, ILF3, IRF3, KCNAB3, KLC2, LCOR, LYPLAL1, MAP7D1, MED24, MTA1, MUC1, NPL, NUSAP1, PAN2, PATZ1, PDE1B, POFUT2, PRRC2C, RANGRF, RNF32, SCAF4, SCYL1, SDAD1, SLC11A1, SLC11A2, SLC35H1, SMYD2, SNX21, ST7L, SUGP1, SYNRG, TATDN3, TBC1D16, TENT2, TMEM63A, TRMT10A, TRRAP, USP19, VEZT, ZFYVE26

Column: EMBJ-42-e110496-s004.xlsx-A5SS_JC-geneSymbol
Caption: inclusion value difference of > 0.05 and FDR‐adjusted P‐value < 0.15; Fig 6D, Dataset **EV6**  Dataset EV6  Click here for additional data file
Genes (46): ANKZF1, APTX, ARL6IP4, AUP1, CABIN1, CARD19, CENATAC, CENPC, CIZ1, CLPTM1L, GGA1, HAUS1, HNRNPH3, INTS6L, KCTD18, KMT2C, LYN, MADD, MERTK, MTRR, NCOR2, NELFCD, NFATC1, OCIAD1, ODF2, PACRGL, PARP2, PARP9, PARPBP, PHRF1, PILRB, POLM, PPFIA1, PPIE, PRKCSH, PYROXD2, RIPK3, SEC31A, SLC22A16, SMARCB1, TRMT2B, USP37, VEGFA, VRK3, ZBTB44, ZNF101

Column: EMBJ-42-e110496-s004.xlsx-A5SS_JCEC-geneSymbol
Caption: inclusion value difference of > 0.05 and FDR‐adjusted P‐value < 0.15; Fig 6D, Dataset **EV6**  Dataset EV6  Click here for additional data file
Genes (55): AFTPH, ANKZF1, APTX, ARL6IP4, BDH2, CABIN1, CARD19, CENATAC, CENPC, CLPTM1L, FASTK, HAUS1, HNRNPH3, HPS5, INTS6L, KAT6B, KCNAB3, KCTD18, KDM8, KMT2C, KRIT1, LYN, MADD, MERTK, MKNK1, MTRR, NCOR2, NELFCD, NFATC1, OCIAD1, ODF2, PACRGL, PARP2, PARP9, PARPBP, PHRF1, POLM, PPFIA1, PPIE, PRKCSH, PYROXD2, RIPK3, SEC14L2, SEC31A, SLC22A16, SLC37A4, SLC38A1, SMARCB1, TRMT2B, USP36, USP37, VEGFA, VRK3, ZBTB44, ZNF101
